Paper: PMC7549373
Gene lists read by software from the paper's tables and supplementary files (Rummagene). Names were converted to human gene symbols, whatever the organism studied; row order is not kept.

Column: ncrna-06-00034-s001.xlsx-Table_S1-Targets
Caption: Click here for additional data file
Genes (68): AKT2, ANXA11, ARL2, ATF4, ATG3, ATG7, BCAT1, BCL2L2, CCNE1, CDK6, CHEK1, COL1A2, DMGDH, DVL2, E2F2, EPHA2, ERBIN, FAIM2, FGF19, FMNL2, FOXA1, FOXL1, FOXM1, GADD45B, GLI3, H3-3B, HAVCR2, HDAC2, HDGF, HMGA2, HMGB1, LATS1, LIMK1, LIX1L, LRIG2, LRP6, MAGEA3, MAP4K3, MET, MMP2, NCOR2, NOX4, P4HA2, PAK1, PBX3, PCNA, PDCD4, PDK4, PIK3CA, POU3F2, PTEN, ROCK1, RPL4, RUNX3, SOCS3, SOCS5, SOX11, SOX4, SOX6, SRF, STAT3, TLN1, TLR4, TMEM9, TRAF6, TWIST1, USP10, USP4
